Source: Rummagene, which extracts columns of genes from supplementary tables. Genes are given as human symbols even where the study used another organism, and not in the table's order.

Genes (2354): ZBED2, SPRR1A, COL6A6, OR2L2, WFDC10A, HOXB9, EIF1AY, CTXN3, KRTAP3-2, ARG1, GUCA2A, PCDH11X, PAGE4, LHFPL5, MTTP, ELF5, SLC26A4, POU3F3, CMYA5, OTOS, CFHR2, CT47B1, BFSP2, FAM151A, SIGLEC6, FGF4, CLDN18, MEOX1, IAPP, SLC17A6, CPZ, CRHR1, COX7B2, SERPINI2, SLCO4C1, ZNF679, PF4, BEST3, AARD, CXCR6, EPS8L3, IL26, MMP12, PNPLA1, ANKRD30BL, HEY2, ACTL7B, SPINK4, RGS7BP, ASB15, ADAMTS16, SPTSSB, PPP1R2C, CELF3, NFE2, C12orf42, USH1G, SPP2, LBX1, LMTK1, FAM3B, MS4A8, ANXA8, LIPN, MINDY4B, GPR50, ITGA8, AGR3, SCTR, SERPINB2, GC, SFTPA2, SAMD5, ALOX5AP, PAPPA2, CD79A, SLC10A2, ACOT12, DLX6, C10orf67, KCNK16, CYP2W1, CKMT1A, OVCH1, PRG4, CACNG4, DCSTAMP, TSPY2, APLNR, OSR2, PCK1, MARCO, IDI2, ADIG, SLC9A4, C6orf141, CST9, KPLCE, CA12, C5orf46, KRT77, CCR9, GDPD2, MB, FGB, P2RX1, AMY1C, CLCA1, LCE1A, APOA2, ATRNL1, SALL3, DCAF12L1, INPP5J, LCE3E, DDI1, TYR, GADL1, REG3G, GCG, CNMD, TH, GLRB, SULT1C3, ANKRD63, TSPAN19, CHRNA2, SCEL, PLP1, GALNTL5, SYT13, SV2C, TGM3, MIOX, SLC7A10, FAM167A, DRD3, TMPRSS11A, POMC, SFRP2, ZNF365, AOC1, PGLYRP1, MCHR2, KCNJ4, UGT1A8, ULBP3, IL31RA, ACTN3, RAD51AP2, CSN1S1, BIRC7, CASP14, ISL1, ADRB1, DGKK, HMGCS2, SLC5A7, SBK3, KRTAP21-2, SOST, MFSD6L, CXorf66, CDH17, MRAP2, ATP13A4, PCDHA13, LPAR3, SLC6A18, TINAG, FAT2, POTEB3, GPR78, SFRP5, C1orf87, BEND2, TAS2R60, TBX20, CAPN9, ESRRG, SLC5A11, MYBPC3, CHRNE, GOLGA6L1, FEV, FOXB1, LGALS9C, MUC5B, AMBP, ANKS4B, GHRH, STMND1, DEFA1B, SLC7A3, TTC6, MYOG, LRP2, MMP1, PLSCR5, ATP12A, NTMT2, PKHD1, PCSK9, CAMKV, PAX8, LHB, NXPH1, TNNT3, CD22, FGF6, ADAMTS19, GK3, CRYGN, DUOXA1, NKX2-6, OR14I1, NPFFR1, KCNC1, SPO11, UPK1B, PGA3, KLHL38, GABRG2, SFTPA1, TBXT, C2orf72, RNF148, TMEM235, PCSK2, SLC22A7, AKR1D1, GML, GRIA2, TFAP2B, KCNJ6, ASB2, NKX1-2, RNASE7, RBPMS2, AMER2, OVOL2, SIGLEC14, SLC22A9, OR51E2, SLCO1A2, TG, POU4F2, PRSS51, STOML3, STAB2, PADI4, MMP10, AMY1A, PLCZ1, PRSS22, KRTAP19-3, MAP3K15, MAGEA11, ASCL3, SLC5A12, MT1G, CEACAM18, HOXC6, CSH1, PRKAG3, ADH1A, GYS2, ADRB3, EPHA5, CTSE, MRAP, AMTN, RD3L, KCNJ13, TMEM202, KCNH2, SLC7A14, PLIN4, PANX3, S100A8, HAO2, PRR32, KLRG2, SCGN, H2AP, MCCD1, PPP1R14D, MROH2A, C2orf80, PNOC, TMEM200C, KCNK18, CRISP3, ITGA11, KLF17, C4BPA, KCTD4, FOLR3, SMPX, SLC30A10, SLC29A4, TCL1A, MS4A1, STRA8, OTP, MYO18B, TDRD1, ADD2, ACTC1, PRSS57, TTR, TTN, CA1, KERA, LHX9, CATSPERD, BPIFB4, TCEAL6, KIF19, UPK3A, CYP2C9, TPBG, PBOV1, FCRL2, CLRN1, CYP19A1, TBX10, HNF1A, DRP2, CA7, HOXC11, KCNQ1, GPR22, SLC38A3, WFDC12, VGF, TNMD, PRR27, SERPINA7, TNFRSF11B, UPK3B, PRAC2, WNT2, GABRA1, FOXA2, C10orf71, C14orf39, TAT, MYH4, SAA1, AMN, NGB, CYTL1, SLC25A47, GAL, FABP1, SLC16A9, EVX1, SSTR5, TMEM151B, CYP2F1, LRFN2, STRA6, RBP2, SLC5A8, GDA, ADAM29, GABRA3, THRSP, TNN, KIR2DL4, AMPD1, AADAC, PAQR9, CNTN2, SLCO1B3, KLF14, RASD2, AQP2, SBK2, SCRT1, CCL23, RETNLB, UNC45B, CPNE4, CXCR5, NEB, ZAR1, TNC, MAGEL2, PAGE3, ODAM, ADH7, CACNG2, RHOXF2, SPRR2A, SPANXN4, DMRT1, CD177, NLRP11, CXCL5, KIF5A, FOXI1, LHX1, PDILT, PAX9, ATP4B, BARX2, ETV3L, GRIA1, KCNJ18, POU2F3, HOXA13, TBR1, TPH1, WDR72, IL13RA2, GREB1, PRDM7, ZCCHC12, MYL4, GBP7, BHMT, GRXCR2, FRMD7, TMEM61, CHRDL2, DMRTA2, FNDC1, MSX2, PAPOLB, ST6GAL2, ENO3, SBSPON, TMEM130, IRX6, LGALS7B, SLC17A4, KCNH5, PSG1, IL1A, TRIM58, CTNND2, KCNH3, CAMK2A, DYDC2, CYP17A1, NPVF, H1-3, HOXC4, PRB1, ASZ1, RAPGEF4, NLGN4Y, RLN2, PRSS3, FFAR3, STH, CHRNB4, RPS4Y2, BLK, ATP6V0D2, AMELX, LCE2D, GSTA3, PGLYRP2, ARHGAP36, PCDHB13, VWDE, SLC39A5, TACR3, DEFA6, CASQ1, UGT2B7, SDR42E1, TBX22, PYDC1, GLYATL2, ZDHHC22, APOB, LRCH2, KLHL41, WFDC5, KRT20, ANKRD23, GSG1L, CARTPT, VTCN1, TCAP, LRRC10, TMT1B, F2RL1, CLEC3A, BHLHA15, TMEM272, ZIC4, DIO2, FABP2, FAM81B, OXT, HABP2, HSPB3, SOWAHB, NBPF4, POTEM, NEUROD6, FCRL4, SPINK13, S100A9, AQP12B, SERPINA4, ALAS2, SOX1, HBE1, WDR64, TTPA, TECRL, C13orf42, PPY, MS4A15, PRSS2, FCAMR, LY6G6C, CYP2C18, CDH18, CNTF, ARL14, TREML4, OR2J2, RNF222, TMEM244, C20orf173, SCUBE3, OR5B2, PERM1, SNAP25, HOXD3, ABCA12, NRAP, HTR2A, DMRT3, HPCA, SPRR3, RPL3L, CA6, LYPD1, ADAMTS20, POTEH, TMEM229A, POSTN, QPCT, SLC27A6, IFNA13, CCDC196, CT45A3, ACSM3, CTNNA2, MAB21L1, ACTL8, VWA5B2, SMIM31, FOXF2, INSM1, MYL7, C6, CHP2, CDH10, RNF128, NPBWR1, PLEKHA4, CLEC4C, SLC4A1, PASD1, MTNR1B, MAB21L4, SLC18A1, SAG, HOXD10, SCGB3A2, SLC12A1, SPOCK3, IL20, SCGB2A1, FUT9, TFAP2D, HOXB7, PAGE1, GMNC, KLK1, SLC15A5, FXYD2, SMR3B, RIT2, HMX3, GRP, TRIM15, PABPC1L2B, ALX3, OBP2A, GNAT3, SYTL5, HOXB3, OR6K3, TMEM215, FRMPD2, KCNA7, CEACAM7, ITIH6, GLI1, KRT2, OTOGL, PPEF1, ALPK2, SACK1A, FAM216B, PPIAL4C, ERN2, NKX2-8, DCDC2C, RGR, SFTA2, ZFY, GALP, TEX55, FMO3, DRGX, GATA4, PDX1, AVPR1A, KCNE2, NLRP13, IFNA2, CPB1, TRIM55, IL1RAPL2, PHF21B, SLPI, LPA, SPINK1, HOXC13, SMIM11, AMY2A, LIPG, NPHS2, SERPINB13, MAS1, NTS, PROK1, CLEC2L, ASB18, GH1, L1TD1, EPHX4, TGM4, HOXD9, IL37, KRT6A, GRID2IP, TAS2R9, SALL1, MMP3, FOXL2NB, SIM1, CPN2, KCNK17, GATA3, SP9, MGAT5B, SLC35D3, CAPN6, CA5A, CYP2E1, CRABP1, CAPSL, CABP7, LIPM, CD19, XAGE5, KRT26, HAPLN2, MMP20, HMGCLL1, FOXE3, IP6K3, VNN2, CHRNA1, RAG2, SLC39A12, CCL14, MUC21, PGLYRP3, SLC22A12, SERPINB3, FIBCD1, HOXB4, FXYD4, WT1, SLC10A1, CHGB, KRTAP11-1, TUBA3E, KRTAP5-11, TNNT2, TFDP3, ICOS, SACK1C, CDSN, LRRC18, ITIH1, CYP11B2, PGA4, XKR5, IZUMO3, MGAM2, IGFL1, PAGE2, HTR2C, LRRN4, SCRT2, KRTAP3-3, EPS8L1, FCGR3B, LECT2, RTL4, ZIC3, SLC4A9, GPRC6A, RASL11B, GALNT9, PADI3, KIR3DL2, POU3F4, GCNT3, OSTN, MMP13, DDN, PIWIL1, MYL3, SPRR2F, TMPRSS11D, PPP1R17, GOLGA6L7, LHX8, FAM25G, MCIDAS, CFHR5, TECTB, GOLGA6L6, POU3F2, CABP5, HS3ST3A1, UMOD, MIA2, CDH15, KIRREL2, BPIFB3, SLC22A25, HSD3B1, SLC5A4, RLBP1, VCX3B, IFNK, WFDC11, BPIFB2, HTR1B, BBOX1, TNNI1, ADGRF1, CNN1, MARCHF11, CCL19, CALB2, DKK4, MYH11, KRT16, LPO, SLC38A8, PALM2AKAP2, ZIC5, GATA5, LMX1A, KLK4, KPRP, PRR4, HOXB13, TRIM29, IL10, P2RX3, RYR1, BPIFC, USP9Y, NT5C1A, MYRF, ASB10, PLG, BPIFA1, RIPPLY2, HCN4, CD1C, HOXC12, DAO, VWC2, CELA3A, OPALIN, LDLRAD1, PRR35, KRT33B, F11, PRR23C, FABP7, STON1-GTF2A1L, AHSG, BRS3, HTR3B, SPAG6, ONECUT1, TCF23, GSC, LGALS4, SCGB1A1, KRT6B, KLHDC8A, SLC36A2, LGSN, VCX3A, SLC28A1, CYP4F2, OR10J1, SEMG1, NRTN, SERPINB12, GREM1, SMYD1, CARD18, NKX2-4, HMCN1, MPPED1, MSLN, TFF1, BMP10, C11orf86, DUSP21, AVPR1B, CNIH2, TRIM72, FBXO2, ACAN, C8orf74, BSX, CRYGD, LRRC53, SLC24A5, KRTAP13-4, TM4SF5, C8orf48, DCHS2, NPY4R, CST2, ACTG2, HOXB2, INHA, C22orf42, PLA2G12B, CD36, SPRR1B, DMBT1, TLX3, ESR1, MYOD1, KCNG3, GPR52, CDH16, OR13C5, B3GNT6, PDZK1IP1, MUC15, NLRP5, SHOX, CCL25, TRPC5, LPL, SYT4, CTRL, AGBL1, MYH2, CALML3, APOH, MYL2, KRTAP4-1, SFRP4, KLHL1, C11orf21, GFAP, LGALS7, DDX3Y, IQCF3, NRK, MAGEB16, APCDD1L, CCDC60, BNIPL, TNNI2, MYF6, GPRIN2, CYP4F12, MBL2, AKR1B1, CNTNAP5, HHATL, UGT2B10, PTGER3, DNAH14, C1GALT1C1L, SCGB2A2, TNFSF8, ORM1, H3-4, AQP8, PLIN1, F9, TFPI2, PLD5, CTRC, VRTN, FABP6, SULT1C2, MAP3K19, JCHAIN, TMEM132E, FABP9, GARIN6, HOXD8, ANKRD66, C1QTNF8, EXOC3L4, CNPY1, MYBPC1, VGLL1, SERPINB7, ODF1, CPLX3, LCN9, DACH2, BMP5, SYT6, SRRM4, SHANK2, PLAC1, HS6ST3, OTOP3, WIF1, ABCG8, AGXT, LGALS16, PNMA5, KRTDAP, HRC, SLC25A48, GSX2, SAA2, LHFPL7, SELL, PAQR6, MGAM, RSPO1, SULT2A1, GDF7, CTRB2, TPH2, SRPX2, KHDC1L, SERPINA6, PXDNL, QRFPR, NBPF6, PSKH2, GJB4, HOXB6, SBSN, VEPH1, CHRNA9, SST, SGCZ, LAIR2, ANKRD2, MYO1A, SEPTIN12, COX6A2, TMEM238L, RBP4, FOXD3, DPPA4, TRPM1, CEACAM6, IDO1, ANGPT4, KLK13, ILDR1, OR2L13, NPHS1, RTL3, SLC17A8, TRIM63, HOXC8, CCKAR, HTR3C, PLA2G2D, NMRK2, SIX2, AADACL2, HOXD1, NEUROD2, THBS4, TMEM74, ARSH, TOPAZ1, ABCA13, ITLN2, TM4SF20, HMX2, KIR2DL3, NR0B1, DPPA2, TFF3, ASIC2, MAFA, ZG16B, BANF2, NR1H4, GLB1L3, KRT74, SLC35G3, HSD17B6, NEUROD1, FOSB, APOC3, SPMAP2, LY6D, TUBA3D, HOXA1, CT83, SMIM22, IGFBPL1, ZMAT4, GLDC, KIAA1210, HOXB8, ADGRD2, GRIN1, CPA3, LRRC3B, LIPF, DCLK3, FCN2, BHLHE40, TRPM5, TBATA, FAM13C, KCNN1, KCNH7, SPDEF, DNAH8, CACNA1S, ASPN, IL22RA1, SLC22A24, CRLF1, TBX4, TNNC2, RPH3A, RTL1, GHSR, PKHD1L1, CBLN2, SOX2, OR2A7, SNTN, LUZP2, REG4, FADS6, FCRL1, POPDC2, SPMIP10, ATP6V1G3, ZDHHC19, FSHB, UGT1A7, CSMD3, IGSF1, MUCL3, SPINK6, IRX1, PPDPFL, INA, FGG, METTL21C, CHCT1, REC114, KRT13, SLN, MFAP5, CYP2A13, CFAP61, ZNRF4, CLEC4M, CATSPERB, TBX5, CHST9, CRISP2, HEMGN, CCL8, RIMS1, CYP2A7, KCNF1, SAA4, TNNC1, DPEP1, AKR1C4, HBD, PROC, MUC7, UGT2A3, CD300LB, CIMIP7, OLR1, ITLN1, GPR88, LCTL, PNPLA5, TNFRSF13B, GPR101, MIA, PRDM13, FCN1, SLC38A5, MNX1, NAT2, MYL10, IL19, WNT3A, EN1, MAGEA9B, ADGRG7, BARX1, DAW1, ALDH3B2, ERP27, GHRHR, CD200R1L, SPANXN3, HRK, TFF2, NCMAP, PLA2G2C, HBB, MTNR1A, COL4A6, RAB25, OR51E1, KCNJ1, SLC17A2, ARHGAP40, PF4V1, UNC13A, TMPRSS15, CACNG8, NPFFR2, SPHKAP, SPATA31D1, ARPP21, TESPA1, SLC6A3, PTCHD1, MEPE, CHRNB3, HCK, PYGM, PROP1, MYLK3, HPX, AKR1B15, C8B, UGT1A10, CIMIP1, SMLR1, C17orf78, HBG1, TMEM72, GABBR2, FBXO40, LRAT, OPN4, SPRR2D, GABRG1, FABP4, IGFBP1, AMHR2, HAPLN4, SERPINC1, PSD, DEFA3, MYF5, UNC5D, HOXC9, PCDHB3, VSNL1, TEX13A, MS4A10, XAGE3, ANKRD34B, SLURP1, BARHL2, GHRL, LIPI, ANXA10, CD40LG, MUC16, AGRP, SLITRK2, ALOX15, HOXB1, LINGO4, S100P, CACNA1G, FST, ANXA13, PADI1, NPPC, TFR2, MOGAT1, CYP2B6, CT45A10, LHFPL3, PIP, MAB21L2, MARCOL, PIRT, FAM163A, FETUB, HOXA9, CD5L, IZUMO1R, GAPDHS, CACNG5, COLEC10, KCNK12, IGFL2, UGT2B15, SI, MOGAT2, RASSF10, ANGPTL7, ACSM2B, CEACAM16, HTR3E, ZP2, LRTM1, CYP4F8, VPREB1, MRLN, KRT3, POU3F1, TSGA13, CHST4, HOXD11, EDAR, MUC17, INS-IGF2, GABRA4, NXPE1, MPZ, C1QL3, PLA2G4E, GPR42, MAPK8IP2, PPP1R1B, SCML4, SMR3A, GOT1L1, AMELY, REN, BCAS1, MEP1B, FGF10, BAAT, ATP6V0A4, MUC3A, BTNL9, ARX, SHISAL1, LRRTM4, MS4A6E, AHSP, ANO3, CDRT15L2, NAALADL2, SYCP1, CXCL13, IL24, HTR3A, TCERG1L, CACNG1, LMX1B, ACTA1, FGA, LYZL4, CNGA3, KIF12, FOXJ1, LKAAEAR1, APOC4, STAC3, APOC1, CIMIP2B, ANKRD62, TF, UTF1, CALCR, SRD5A2, AGR2, KLK9, FAM9C, IFNA6, GLRA2, APOBEC4, SPMIP7, DSG1, TLX2, APCS, SYNDIG1, FGF3, LIMS3, SLC26A9, HOXA6, EOMES, HOXC5, SP5, SLC22A11, B4GALNT2, TEKT1, GJB1, CST4, GGT6, SULT1E1, MSMB, HSD17B2, CCL26, DPT, OTOP2, TRIM60, CDX2, IGFN1, SHD, TAGLN3, TUNAR, FGF19, FOXB2, PRND, KCNMB2, CIB4, KCND2, PAX4, EYA1, CFAP95, OR6M1, PLA2G2A, HCN1, XG, HJV, FDCSP, CCK, COMP, BCL2L10, SLC47A2, OPRK1, RASSF6, NPPA, KLK12, MAGEB17, PCDH8, ITGAD, TRPA1, PNLIPRP1, CYP21A2, ZNF804B, TMEM233, PATE1, GSTA1, PPP1R27, TYRP1, SPACA3, SFTPB, IMPG1, GGTLC3, UMODL1, PRR15L, HTN3, TGFBR3L, UGT3A2, GJD2, AICDA, CCL18, PNLIPRP3, HNF4A, KLK8, BPIFB6, IDO2, CEACAM20, SLC6A2, KRT15, ZNF705G, C4orf51, DLX1, PAEP, NKX3-2, OLFM4, ZSWIM2, EPYC, KRT24, SERTM1, H3C8, SERPINA5, SLC44A4, OIT3, SYTL1, KCNC2, ASB11, CPA1, MYH8, CABS1, IL23R, TGM7, CCDC197, TCP11X2, GUCA1C, NCR1, SCG5, LRRC38, ALPG, DHRS2, ALPP, MUCL1, SLC4A10, MEFV, CXCL17, ADRA1D, ALKAL1, TMEM26, COL2A1, BPI, KISS1, RGS4, NPSR1, ASB17, MARCHF4, ALX4, PLEKHG7, SCGB1D2, DEUP1, SLC6A11, MMP7, GP2, FGF20, DEFA4, ACTL6B, PCSK1N, GPR55, LCE3D, TPTE, HSD3B2, APLP1, ADGRG3, SOX14, OR2AJ1, PIH1D2, CFAP107, TERT, ALDH1A3, GSTT4, MMP27, SOX21, CAV3, RLN3, XAGE2, NDST4, STMN2, FGFBP1, ABRA, HS3ST6, FAM163B, ABCC12, HOXA7, CLRN3, CALN1, SPATA31A6, HTR1A, PCDH11Y, COL19A1, PITX1, SHH, SERPINA10, IGFL3, SMTNL1, C4BPB, NKX2-3, RESP18, KLK3, LINGO2, ANLN, VSTM1, LEMD1, MYOM3, UGT8, PATE3, CCDC33, CLDN19, XIRP1, ALDH3A1, LRRC19, FOXI2, PAX5, PWWP3B, AZGP1, HOXA2, KNCN, CACNG3, CAPZA3, MAGEB6B, UNC93A, TOX3, TAFA4, KLK2, TEX11, SERPINB11, SPAM1, CST5, WFIKKN2, STAR, SLC26A7, ART3, H2AC13, ALLC, ROS1, GPR149, PIK3C2G, DEFB132, AURKB, FOXD1, ZIC1, SIGLEC15, OR10P1, GJA3, PRODH2, IL9, F2RL2, IBSP, DUOX2, SLC17A1, PRLHR, TMEM144, ASIC4, MYH6, GLRA3, APOD, IGSF5, PCDH15, BPIFA2, LHFPL1, DMRT2, CER1, MIXL1, C10orf90, ZNF280A, MYMK, CCDC160, FEZF1, IL2RA, RETN, RAX, SLC6A19, CSN3, HS3ST3B1, SOX11, AQP10, NKX2-1, EPPIN, PCP4, TDO2, AKAIN1, TRPC7, OPRPN, DYNLT4, UGT2B11, HTN1, PAX3, ABCC3, PROK2, SYT8, CFAP77, MYPN, TAC4, CROCC2, HTR1D, GABRA6, AADACL4, HOXC10, KLK7, GDF2, TNNI3, LY6G6D, NPPB, SLC14A2, CFHR3, SLC12A3, PENK, OR6B2, CPA2, IL36G, PDIA2, S100A14, FRRS1L, PRSS1, NPAP1, NTSR2, LCN1, DES, CSRP3, ASTN1, FBXO47, KRT4, MYLK2, FFAR4, MAGEA1, CLEC19A, KSR2, VSIG1, SEC14L6, ACMSD, HOXA3, TXLNB, TAS2R3, DLK1, MET, LMAN1L, CLDN14, EMX1, LRRC52, VSTM2B, GBP6, CALML5, KBTBD13, LHX2, GPR6, CUX2, APOA5, LCE4A, CEACAM5, NPY2R, STATH, MOS, CLCN1, WNT1, CHRNG, ISX, MEIOSIN, SERPINA1, GLRA1, CRCT1, DNAAF6, EVPL, CXorf65, GPR139, P4HA3, SKOR2, OOSP2, CLPSL2, HAMP, CPXM1, SIX6, HNF1B, MAGED4B, DEFA5, MAGEA10, FNDC9, H4C1, CASR, ADGB, FGL1, LOC102723475, FLG, CFAP74, TMEM212, BRINP1, REG3A, DCC, SLC30A2, LCE1F, CNTN5, RHCG, CHIA, DUSP29, KRT83, CHRM2, CELA1, MYL11, KCNA1, TCL1B, B3GAT1, RHO, SVOPL, MYBPC2, CLEC20A, OTX1, HTR5A, PRAME, RHBG, GPR87, F2, PPP4R4, CCKBR, DIO1, MUC6, TCN1, ATP13A5, EBLN1, KRT6C, DYNAP, NKX6-1, NUGGC, LCN15, GAL3ST3, PLA2G1B, SIX3, RLN1, CCL16, TRIML2, EPGN, SERTM2, TULP1, SOWAHA, FOLR1, VPREB3, SPACA7, CCL1, TRIM54, CBY2, SLITRK3, SPINK2, S100B, IFITM10, CIDEA, HNF4G, FOXL2, CELA2B, MYL1, NEUROG3, IRX4, HRG, GKN1, COL26A1, FOXQ1, DAZ2, GFRA4, ABCB5, CLCA4, SHISA8, PDYN, KCNA10, H2BW2, PAH, CLEC6A, KRT34, SLC5A1, MS4A12, ZPBP2, HOXB5, OR5AK2, RPS4Y1, MUC5AC, NR2E1, HOXA10, ITPRID1, BRINP3, GPR174, MOGAT3, OVCH2, BARHL1, APOA1, TRPC5OS, UCMA, AQP4, DDC, MYH7, SCN1A, PSAPL1, KRT17, AMBN, CLC, MLIP, OR6B3, HDC, MAG, TRDN, FRMD1, C1orf105, CDH8, STYK1, PTH2, AQP9, HAND1, HHLA2, LIPK, CFAP276, TSHB, RD3, SUSD5, MGP, HTR1E, CNTNAP2, DSG3, HOXD12, SP8, ASCL1, NEUROD4, DPP10, HS3ST4, CHRND, TNFSF11, C10orf105, ST8SIA2, SYNPO2L, UGT3A1, HCRT, FEZF2, ERVV-1, FER1L6, NPY, ETV1, RIMS3, NAPSA, OPN5, NAT16, PLPPR1, C5orf47, BNC1, CEACAM8, PPP1R14C, LGALS9B, KCNV1, OGN, NLRP10, CCDC42, MC2R, SPRR2E, PLA2G2F, ELFN2, TENM2, DRD2, AGTR2, GAST, PITX2, RAX2, KLK6, DAPL1, CLDN3, CYP11A1, GFRAL, ITGB8, CKM, CNGB1, CBLN4, KCNK2, GPD1, TMEM174, FOXD4L6, NR5A1, P2RX2, LCN2, P2RY10, IL22RA2, ANKRD1, INSM2, CPB2, GFRA3, SSTR1, MAGEB3, GRID2, MAGEC1, NCAN, KDM5D, HIGD1B, CDH3, PRAC1, G6PC1, SYT1, HES5, LHX3, DEFA1, PGC, NKX2-5, RNF186, IRX2, NR0B2, SPACA1, IFNA8, SYNPR, FOXD4L3, MYOZ2, IRS4, KCNS1, SMIM43, AFP, UNCX, SPRR2G, EMX2, TEX15, TMEM40, NEU2, AIRE, FFAR1, UBE2U, CSH2, CRYBA2, CCL13, HORMAD2, CSN2, SPINK5, CCDC198, ADH4, CFC1, AVP, KRT31, CIMAP2, IGSF23, CYP2A6, GLYATL1, ZNF385B, MYBPHL, CXCL6, PABPC1L2A, GPR15LG, CMKLR2, HOXA11, GSTA2, TMEM213, ADCY8, SLC13A1, MALRD1, SPINK9, SLC30A3, FGFBP2, CR2, REG1A, ANTXRL, NPY4R2, FAM9B, RBPJL, KLK15, SPTBN2, GABRB2, JSRP1, PRL, CLDN17, SHISAL2B, SEMG2, NELL2, PRLR, NPBWR2, TNIP3, HP, TMEM207, ADGRA1, CLIC6, CLPSL1, LRRN4CL, GZMK, DMBX1, DEFB119, SLC17A3, ACY3, DNER, LRRC26, VAT1L, LCE1B, CCL15, HOXA5, AIPL1, NOX5, DDX53, NELL1, CPA6, SLC18A3, PMCH, CIDEC, TMEM151A, ENTHD1, GRM4, SMCP, SIX1, DPP6, SYCN, LOC102724197, RFPL2, CLEC2A, PLA2G5, RXFP1, FAM3D, RNF113B, TMEM196, IFIT1B, PHGR1, SERPINB4, ORM2, STXBP5L, KRT23, SHISA6, CELA3B, KCNJ16, RPE65, PHOX2B, TMSB4Y, ISL2, CCL20, SAGE1, SLC26A3, HOXD13, BPIFB1, LILRA4, PTCHD3, FUT6, SYNDIG1L, FAM25A, CRTAC1, SLC6A5, SLC2A2, AQP6, DHRS7C, KIR3DL1, CD24, CCL11, CLDN2, UNC13C, UTY, TRIM61, TMPRSS2, TMEM125, SOHLH1, RNF225, OGDHL, CHRNA3, OLIG2, KLK11, ACP4, PNPLA3, WNT16, OTX2, KRT33A, PNLIP, MC4R, CLNK, EPPK1, RXFP2, TPM1, SPANXB1, TCF21, IRX3, ATP4A, PVALB, CRTAM, SLC1A6, FCMR, FATE1, SIGLEC11, ZNF488, ONECUT3, AQP12A, CTRB1, GOLT1A, HOXD4, H4C11, NWD2, TMPRSS11E, GALNT5, TSHR, CCDC187, GLYAT, ITIH3, FGF21, PDZK1, DUOXA2, SLC6A20, SLC6A14, CAPN8, LRRC30, SOX9, TNFRSF10C, PAX7, CDX4, FGF5, TGM5, TBL1Y, MKX, SFTPC, ANKRD18B, UGT1A9, CRISP1, AKR1B10, SMCO3, SOX3, CALCB, UROC1, GSG1L2, CALB1, ALDOB, NRCAM, GABRQ, CLPS, MORN5, KCTD16, DRD5, INS, KLHL14, XIRP2, AKAP14, SNTG1, PPP1R3A, APELA, HBA1, GH2, SLC32A1, SPRR2B, SLC6A4, ELAVL4, GLP1R, PIGR, SACK1D, LYZ, PCARE, HS6ST2, BRINP2, POU1F1, TMIGD1, TMPRSS11B, SLCO1B1, POU2AF2, VIL1, FOXE1, NXPH2, GSDMC, DSG4, C7orf57, LMOD2, ATOH1, GBX2, SYT3, MLPH, PITX3, MC3R, PAX2, RALYL, CRH, CIBAR2, CYSLTR1, FRG2, DNASE2B, S100A2, MRGPRX3, DNASE1L3, SIGLEC1, FABP3, SLC22A6, LYPD8, ATXN3L, HBA2, NKX6-3, MMD2, SERPINB10, FOXA1, TUBA3C, DBX2, TTC9B, GREM2, ALX1, DSC3, DHH, POU6F2, EGFL6, SULT4A1, WFDC13, SLC17A7, DCAF8L2, UCN3, DPYS, CYP24A1, RBBP8NL, GDF6, PSCA, ADAMDEC1, ZBBX, SSTR3, GPR15, SKAP1, ALOX12B, GYPB, IYD, CST1, PCSK1, PTCRA, MLXIPL, DCD, TPSB2, CWH43, APOBEC1, CYP26A1, LCE2A, GRM1, AMY1B, SUCNR1, FUT3, FOXG1, IL17B, SACK1B, ADGRV1, HAPLN1, GSX1, EGF, GNG13, MAGEB18, SLC30A8, SLC34A2, CAPN13, THSD7B, HOXA4, ADIPOQ, HBM, SLC24A2, FBP2, IL22, SHISA9, CAPN14, PGA5, SHOX2, HAO1, UGT2A1, KCNB2, ZG16, TRPC4, SLC5A5, ANKRD30A, RS1, MAGEA6, OTC, ASB4, LCE1C, RTBDN, PDE6H, ALPI, KCNJ3, TRIM10, MINAR2, UGT1A6, GJB7, CLDN8, ST6GALNAC5, GPHA2, ACSM2A, KRT39, LCE2C, CCDC190, CEL, DMRTC2, DSC1, DPYSL5, CSHL1, KCNK9, OR1F1, AP1M2, NEUROG2, SLIT1, CD300LG, TMEM114, MTUS2, NKAIN1, TBC1D3D, TRPM8, FREM3, SLC18A2, TBX15, CCDC175, SCN4A, DACT2, ADH1C, MCEMP1, PAK5, GABRA5, KRT1, CLVS2, TMEM132D, ABCB11, KRT10, PAX1, UGT2B4, CCDC144A, RAB44, TMEM82, LCE6A, SLC22A2, SIAH3, BSND, PRKCG, APOA4, AQP7, OPRM1, NYX, COL6A5, FSTL5, EVX2, TMPRSS11F, CFHR4, REG1B, NXPE4, C1QTNF9B, NTSR1, FSHR, ADGRG4, ICAM5, IL4, ECEL1, C6orf58, GKN2, C14orf180, CFAP47, CFAP299, TLX1, ST6GALNAC2, CYP11B1, VGLL2, TPO, SIM2, SPINK8, GGTLC1, MSI1, CGA, C1QL4, CYP3A7, RSPO2, RFPL4A, PTF1A, GUCA1A, ACP3, URAD, LMOD3, CHAT, KLHL40
Column: 41598_2021_81773_MOESM2_ESM.xlsx-a-Gene
Caption: a gene was found in > 1 tissue it was only counted once, and 87.**2**  Supplementary Information 2

Genes (99): KLF17, KCNMB2, HOXA13, CACNG4, ANXA13, SIAH3, CSN1S1, CPN2, CIDEC, ARHGAP36, ISL1, SYT3, CXCL6, WIF1, RBP4, HOXD11, SEC14L6, HAPLN1, HOXD13, NPFFR2, TBX5, HOXA11, NELL1, CNTN5, NKX6-1, HAND1, KRTAP13-4, CYP19A1, LMX1B, GATA4, NR0B2, GMNC, COL26A1, ABCB11, IRX1, MRAP, TUNAR, MAGED4B, ZIC4, CYP2C18, DPP6, SIX1, LEMD1, PLIN4, KCNN1, PRAC2, ZIC1, BRS3, FABP9, SHOX2, TMEM196, EGFL6, HOXC12, CYP3A7, PCK1, KCNH5, MMP27, PNLIPRP3, GLYAT, FAM163A, POU3F3, ADCY8, RGR, SPRR2F, LRP2, CNGB1, HOXC10, HOXC13, FBXO2, PLIN1, PITX2, PNOC, SIM1, GATA5, MMP3, HOXC11, TCEAL6, SERTM2, GPD1, SHOX, FOXG1, ALPK2, FMO3, GFRAL, GYS2, CHRM2, LRAT, PAH, ASTN1, RALYL, HS3ST4, HOXB13, CA7, C14orf39, NKX2-3, NPY, TBX4, SHISA9, MS4A6E
Column: 41598_2021_81773_MOESM2_ESM.xlsx-b-Adipose_Sub
Caption: a gene was found in > 1 tissue it was only counted once, and 87.**2**  Supplementary Information 2

Genes (100): PCDH11X, CIDEA, ZIC4, TBX5, OVOL2, SPRR2B, FFAR3, CST2, HOXB8, HMX3, FOXG1, GNAT3, HOXB9, SIM1, DEFB132, GRID2, ALDH1A3, IL20, GABRA4, KLK8, NKX6-1, SALL3, UPK1B, SERPINB7, GPR42, ATP13A5, ABCB5, CCKAR, SAA2, BARX1, HP, AADACL2, PAX3, BNC1, LRRN4, AADACL4, POU3F4, HAPLN1, DSC3, SAA1, TFPI2, ITLN1, HOXB7, LPL, UPK3A, PCK1, CSN1S1, TCF21, ISL1, ISL2, TLX1, CRABP1, PAX1, NKX2-3, HAND1, SCN4A, SPRR2F, RSPO2, FOXQ1, STMN2, ZIC1, HOXB5, ITLN2, LRP2, CCL18, TBXT, TMEM229A, DPYS, CD300LG, RALYL, TAFA4, SIX2, ALOX15, CXCL6, GREM1, MUC16, CCL11, MSLN, STXBP5L, SLC7A10, SOX11, FABP4, AQP7, FAM216B, SERPINB2, POU3F3, MS4A8, UPK3B, WT1, NKX3-2, PTCHD3, EPYC, HOXD13, CD36, SPANXB1, ANXA8, BTNL9, NPY2R, MMP3, SALL1
Column: 41598_2021_81773_MOESM2_ESM.xlsx-b-Adipose_VO
Caption: a gene was found in > 1 tissue it was only counted once, and 87.**2**  Supplementary Information 2

Genes (101): SOX11, AKR1B1, SLC5A1, NDST4, EVX1, CHST4, CMYA5, VEPH1, SLC16A9, NR0B1, SALL1, HOXB7, GATA4, HOXC8, LRRC38, HOXA5, DBX2, CYP11A1, QPCT, CYP2W1, SERPINA5, HOXB5, SHISA8, SLC38A3, ASB4, BRINP2, SLCO1A2, HOXA13, ADGRV1, CYP11B1, HOXA7, DLK1, MC2R, ABCC3, TMEM61, NXPH1, C11orf86, ZDHHC19, CPN2, HSD3B2, CYP21A2, KLK15, AGRP, LY6D, STAR, SULT1E1, NR0B2, EGFL6, CRYGD, HSD3B1, KLF17, CST2, CYP17A1, CPB1, HOXD11, VWA5B2, RTL1, CST5, IFITM10, CACNG1, PITX2, GML, GPRC6A, LRP2, OR51E2, SLC5A8, KCNQ1, AQP2, GATA5, MRAP, SLC7A3, ZNF280A, AADAC, KCNK2, SULT2A1, IL23R, CLRN1, HOXA10, SHH, HAPLN1, APOC1, GSTA3, FIBCD1, WT1, RXFP1, GSTA1, NR1H4, NR5A1, RALYL, FABP6, NPFFR2, CIMIP2B, REG3G, HES5, LDLRAD1, CELA1, TAFA4, FADS6, MAP3K15, CHGB, CYP11B2
Column: 41598_2021_81773_MOESM2_ESM.xlsx-b-Adrenal_Gland
Caption: a gene was found in > 1 tissue it was only counted once, and 87.**2**  Supplementary Information 2

Genes (99): GABRA5, FRMD7, SULT4A1, HOXA3, IRX1, DPP6, HOXA2, C5orf46, CYTL1, LIMS3, PCARE, CPNE4, TYR, XG, C4BPB, APCDD1L, RPE65, ADAMTS19, TBX20, THSD7B, ART3, TBX5, TMEM82, CCKAR, SOST, GATA4, IL31RA, FSTL5, GOLGA6L7, AQP4, PIK3C2G, GADL1, ZAR1, HAPLN1, EMX2, PAK5, SCUBE3, OVCH2, HMCN1, ACAN, SSTR5, PLD5, PAX3, CSN3, CCDC42, CCDC160, ITGA8, GRIA2, ADRA1D, FRMD1, PITX2, CATSPERB, DCAF12L1, DCDC2C, C1QTNF8, CCDC190, SUSD5, GUCA1A, KCNK17, MRAP2, GATA5, TMEM200C, TPH1, GRIA1, MGP, MYO18B, MTUS2, AFP, SVOPL, GPHA2, SYNPR, GABRG2, SLC7A14, SCGB3A2, MYOZ2, LUZP2, GDF7, CARTPT, CNTNAP2, PCDH11X, CCDC197, SERTM2, ST6GAL2, SLITRK2, ITGA11, SYTL5, TNFRSF11B, RAD51AP2, DAW1, IL1RAPL2, CDH8, ZSWIM2, ST8SIA2, OR51E2, GLP1R, GSG1L, OGN, IL13RA2, CHRM2
Column: 41598_2021_81773_MOESM2_ESM.xlsx-b-Artery_Aor
Caption: a gene was found in > 1 tissue it was only counted once, and 87.**2**  Supplementary Information 2

Genes (103): GPRIN2, HOXD13, NPY2R, PAX3, GATA4, CAV3, KLF14, OGN, ITLN2, CCL19, GABRA4, CBLN2, GOLT1A, TMEM196, ATP13A5, CCDC190, WT1, TCF21, HOXC8, LRFN2, POU3F3, RALYL, GREM2, P4HA3, SPINK13, BRINP3, CDH8, GABRA5, SLC35G3, SPOCK3, HOXC11, SYT13, BSND, CCL18, IL1A, MYO18B, PABPC1L2A, HTR2C, HS6ST3, AQP2, FOXQ1, TRIM55, IRX1, PCP4, HOXA11, KCNA1, SLC5A8, PXDNL, HAPLN1, TBX20, TNFRSF11B, ITGA8, CARTPT, DACH2, TMEM132D, DCHS2, CLEC3A, HOXA7, HNF4G, ASB10, KCNK17, KSR2, FSHR, UNC45B, HOXA13, ST8SIA2, TBX5, ADCY8, PLA2G5, HOXC12, CLEC2L, HOXC9, ST6GALNAC5, RIMS1, NR0B1, PITX1, CDH10, ITIH3, VTCN1, TMEM213, GJA3, ST6GAL2, POU3F4, IZUMO1R, SERTM1, OVOL2, ACTL6B, ISL1, OGDHL, ADIPOQ, PAK5, MYH4, C5orf46, HOXA6, HOXA9, ASPN, MYH8, LHX9, CNPY1, LHFPL1, TMEM130, SOX1, UNC5D
Column: 41598_2021_81773_MOESM2_ESM.xlsx-b-Artery_Cor
Caption: a gene was found in > 1 tissue it was only counted once, and 87.**2**  Supplementary Information 2

Genes (102): ADRB3, SHOX2, FRRS1L, TSPAN19, HOXA9, TMEM196, SLITRK2, PRG4, HOXC9, SIX1, TBX4, HS6ST3, ZAR1, AVPR1A, HOXA13, NR0B1, NR1H4, PNLIPRP3, ADRB1, TNC, MAB21L2, MIXL1, HOXC8, SST, NRCAM, SHOX, SOST, HS6ST2, TBX20, SLC29A4, GATA4, TDRD1, AGTR2, HOXC12, HTR1B, ADAMTS19, DNER, MLXIPL, MAGEL2, DPP6, TBX5, SCUBE3, LUZP2, CACNG4, LHX9, CRTAC1, HTR2A, ACAN, EGFL6, WT1, ESRRG, HOXC5, HOXA10, NPY, ISL1, TRDN, ITLN1, DES, HOXA6, TOX3, PPP4R4, EMX2, CHRNA3, POU2AF2, PCDH15, CKMT1A, OR51E2, P2RX1, NKX2-3, AFP, SERPINA10, GPRIN2, HOXC13, PAX3, HOXC6, CCL11, HOXC10, TBX15, PITX1, HOXC4, HOXA11, LRFN2, ADCY8, ITIH1, ADAM29, RTL1, ASB18, EN1, HOXC11, CRABP1, RBPMS2, GABRA4, CNTN5, HEY2, RSPO1, ITIH3, KBTBD13, CNN1, HOXA7, CRHR1, COMP, CNGA3
Column: 41598_2021_81773_MOESM2_ESM.xlsx-b-Artery_Tib
Caption: a gene was found in > 1 tissue it was only counted once, and 87.**2**  Supplementary Information 2

Paper: PMC7846764 (part 1 of 4)
